Paper: PMC11538615
Gene lists read by software from the paper's tables and supplementary files (Rummagene). Names were converted to human gene symbols, whatever the organism studied; row order is not kept.

Column: main.nxml-Table_4-Gene_symbol
Genes (9): AMPD2, ARSG, CAP2, CCDC85A, DNAJC6, GRIP1, HRC, SEMA3E, SNPH
